Paper: PMC7789881
Gene lists read by software from the paper's tables and supplementary files (Rummagene). Names were converted to human gene symbols, whatever the organism studied; row order is not kept.

Column: table1.xlsx-AD-pathogenic_genes
Caption: Click here for additional data file
Genes (574): ABCB1, ABCB11, ABCC1, ABCC2, ABCC4, ABCG2, ACE2, ACHE, ACLY, ACP1, ACP3, ADH1A, ADH1B, ADH1C, ADORA1, ADORA2A, ADORA2B, ADRA1A, ADRA2A, ADRA2B, ADRA2C, AHR, AKR1A1, AKR1B1, AKR1B10, AKR1C1, AKR1C4, AKR1E2, AKT1, ALDH1A1, ALDH1A2, ALDH2, ALOX12, ALOX15, ALOX5, ANPEP, AOX1, APAF1, APEX1, APOBEC3A, APP, AR, ASAH1, ATF1, ATIC, ATP12A, ATP1A1, ATP1A3, ATP2A1, ATP2A2, AURKB, AZU1, BACE1, BACE2, BAZ2A, BCHE, BCL2, BCL2L1, BCL2L2, CA1, CA12, CA14, CA2, CA4, CA5A, CA6, CA7, CA9, CALM1, CAMK2A, CAMK2G, CAMK4, CAMKK1, CAPN1, CAPN2, CBR1, CBR3, CCNA2, CCNB1, CCND1, CCNE2, CCNK, CCR6, CD4, CD81, CDC25A, CDC25B, CDC25C, CDC45, CDK1, CDK15, CDK17, CDK18, CDK2, CDK3, CDK4, CDK5, CDK5R1, CDK6, CDK9, CES1, CHAT, CHRFAM7A, CHRM1, CHRM2, CHRM3, CHRM4, CHRM5, CHRNA2, CHRNA3, CHRNA4, CHRNA5, CHRNA6, CHRNA7, CHRNB3, CHUK, CILK1, CISD1, CMA1, CNR1, CNR2, COMT, COXFA4, COXFA4L2, CPT2, CREB1, CREBBP, CREM, CSNK1A1L, CSNK2A1, CSNK2A2, CSNK2A3, CTBP2, CTSB, CTSG, CTSH, CTSK, CTSS, CXCL8, CXCR2, CYP17A1, CYP19A1, CYP1A1, CYP1A2, CYP27A1, CYP2A6, CYP2C19, CYP2C8, CYP2C9, CYP2D6, CYP3A4, CYP51A1, DAPK1, DBH, DMPK, DNM1, DNM2, DNM3, DRD1, DRD2, DRD3, DRD4, DRD5, DUSP22, DUSP3, DYRK1A, EBP, EDNRA, EDNRB, EED, EGFR, ELANE, ELAVL1, ENPEP, ENPP2, EP300, EPHA1, EPHA2, EPHA4, EPHB2, EPHX1, EPHX2, ERBB2, ERBB3, ERBB4, ERN1, ESR1, ESR2, ESRRB, F2, F3, FAAH, FABP12, FABP3, FABP5, FABP7, FDFT1, FDPS, FEN1, FGB, FGF1, FGF2, FGR, FOLH1, FOS, FRK, FTO, FUCA1, FYN, G6PD, GABBR1, GABRB1, GBA1, GBA2, GC, GGPS1, GLB1, GLB1L, GLI1, GLO1, GNAI1, GNAI3, GNAO1, GPBAR1, GPT, GPT2, GRIK1, GRIK2, GRK1, GRK6, GSK3A, GSK3B, GSR, GSTA1, GSTK1, GSTM1, GUSB, HCK, HDAC1, HDAC10, HDAC2, HDAC3, HDAC4, HDAC5, HDAC6, HDAC9, HIF1A, HIF1AN, HKDC1, HMGCR, HNF4A, HRH3, HSD11B1, HSD11B1L, HSP90AA1, HSPA1A, HSPA5, HTR1A, HTR1B, HTR2A, HTR2C, HTR7, ICMT, IDE, IGF1R, IKBKB, IL1B, IL2, IL6, IMPDH2, INSR, JUN, JUNB, JUND, KAT5, KCNA2, KCNA3, KCNA4, KCNB1, KCNMA1, KCNN1, KCNN2, KCNN4, KDM1A, KDR, KLF5, KLK2, KMO, KRAS, KYNU, LAP3, LCK, LCN2, LCT, LDHA, LDLR, LGALS3, LGALS8, LIG1, LPA, LPAR1, LPAR3, LRP6, LRP8, LTB4R, MAK, MAOA, MAOB, MAPK10, MAPK11, MAPK14, MAPK8, MAPK9, MAPT, MB, MBNL1, MCL1, MDH1, MDH2, MET, MGLL, MIF, MITF, MLYCD, MMP1, MMP12, MMP13, MMP2, MMP3, MMP9, MPG, MPI, MPO, MT-ND1, MT-ND2, MT-ND3, MT-ND4, MT-ND4L, MT-ND5, MT-ND6, MTNR1A, MTNR1B, NAAA, NAE1, NCOR1, NDUFA1, NDUFA10, NDUFA11, NDUFA12, NDUFA13, NDUFA2, NDUFA3, NDUFA5, NDUFA6, NDUFA7, NDUFA8, NDUFA9, NDUFAB1, NDUFB1, NDUFB10, NDUFB11, NDUFB2, NDUFB3, NDUFB4, NDUFB5, NDUFB6, NDUFB7, NDUFB8, NDUFB9, NDUFC1, NDUFC2, NDUFS1, NDUFS2, NDUFS3, NDUFS4, NDUFS5, NDUFS6, NDUFS7, NDUFS8, NDUFV1, NDUFV2, NDUFV3, NFE2L2, NFKB1, NLRP1, NLRP3, NMUR2, NOS1, NOS2, NOS3, NOX1, NQO1, NQO2, NR1H2, NR1H3, NR1H4, NR3C1, NR3C2, NR4A1, NR4A2, NSD2, NUAK1, ODC1, OPRD1, OPRK1, OPRL1, OPRM1, P4HA1, P4HB, PAFAH1B2, PARP1, PARP10, PARP15, PDCD4, PDE1A, PDE1B, PDK3, PGD, PGR, PHF8, PHGDH, PIK3CA, PIK3CB, PIK3CG, PIK3R1, PIM1, PIN1, PIN4, PIP5K1C, PKN1, PLA2G2A, PLA2G2D, PLA2G4A, PLA2G4C, PLAUR, PLCG1, PLCG2, PLG, POLB, POLH, POLI, POLL, PON1, PPARA, PPARD, PPARG, PPME1, PRKCA, PRKCB, PRKCD, PRKCE, PRKCG, PRKCH, PRKCQ, PRKDC, PRSS1, PRTN3, PTGER2, PTGER3, PTGER4, PTGFR, PTGIR, PTGS1, PTGS2, PTK2, PTPN1, PTPN13, PTPN6, PTPN7, PTPRC, PTPRD, PTPRF, PTPRS, QDPR, RARA, RARB, RARG, RBBP4, RBP4, RELA, RHOA, RIPK1, RNPEP, RORA, RPS6KA2, RPS6KB2, RXRA, RXRB, RXRG, S1PR1, S1PR2, S1PR3, S1PR5, SELL, SELP, SENP1, SENP2, SENP7, SERPINA6, SHBG, SIGMAR1, SIRT5, SLC10A2, SLC18A3, SLC22A1, SLC22A6, SLC25A20, SLC2A1, SLC5A1, SLC5A2, SLC5A4, SLC6A1, SLC6A2, SLC6A3, SLC6A4, SLC6A9, SLC7A11, SLC8A1, SLCO2A1, SLCO2B1, SMAD3, SMPD2, SNCA, SOAT2, SPHK1, SPHK2, SPTLC1, SPTLC2, SRC, SRD5A1, SRD5A2, SREBF1, SREBF2, ST3GAL3, ST6GAL1, STAT1, STAT2, STAT3, STK17B, TACR1, TACR2, TBXA2R, TBXAS1, TCF4, TDO2, TERT, THRA, THRB, TLR2, TLR4, TLR9, TNF, TNFRSF1A, TNKS2, TNNC1, TNNI3, TNNT2, TOP1, TPMT, TRPM2, TTR, TUBA4A, TUBB1, TUBB3, TYR, UCHL1, UGCG, ULK2, VDR, VEGFA, VLDLR, VRK2, XDH, XPO1

Column: table1.xlsx-DM-pathogenic_genes
Caption: Click here for additional data file
Genes (712): ABCB1, ABCB11, ABCB4, ABCC1, ABCC2, ABCC3, ABCC4, ABCG2, ACE2, ACHE, ACLY, ACP1, ACP3, ACVR1, ACVR2A, ACVR2B, ADH1A, ADH1B, ADH1C, ADH7, ADORA1, ADORA2A, ADORA2B, ADORA3, ADRA1A, ADRA1B, ADRA1D, ADRA2A, ADRA2B, ADRA2C, AHR, AKR1A1, AKR1B1, AKR1B10, AKR1C3, AKR1C4, AKT1, ALDH1A1, ALDH1A2, ALDH1B1, ALDH2, ALK, ALOX12, ALOX15, ALOX15B, ALOX5, ALPI, AMY2A, ANPEP, AOX1, APAF1, APEX1, APP, AR, ASAH1, ATF1, ATIC, ATP12A, ATP1A1, ATP1A2, ATP1A3, ATP1A4, ATP2A1, ATP2A2, ATP4A, ATP6V1B1, AURKB, AVPR2, AXL, AZU1, BACE1, BACE2, BAZ2A, BAZ2B, BBOX1, BCHE, BCL2, BCL2L1, BCL2L2, BHMT, CA1, CA2, CA3, CA4, CA5A, CA6, CA7, CA9, CALM1, CAMK2B, CAMK2D, CAMK2G, CAMK4, CAMKK1, CAPN1, CAPN2, CBR1, CBR3, CCNA2, CCNB1, CCND1, CCNE1, CCNE2, CCR4, CCR6, CD4, CD81, CDC25A, CDC25B, CDC25C, CDK1, CDK14, CDK17, CDK18, CDK2, CDK3, CDK4, CDK5, CDK5R1, CDK6, CDKL5, CELA1, CES1, CES2, CES3, CHAT, CHRM1, CHRM2, CHRM3, CHRM5, CHRNA5, CHRNA7, CHUK, CISD1, CMA1, CNR1, CNR2, COMT, CPA1, CPT2, CREB1, CREBBP, CREM, CRYZ, CSNK1A1L, CSNK2A1, CSNK2A2, CTBP2, CTDSP1, CTRB1, CTSB, CTSG, CTSH, CTSK, CTSS, CTSV, CXCL8, CXCR1, CXCR2, CYP17A1, CYP19A1, CYP1A1, CYP1A2, CYP1B1, CYP24A1, CYP26B1, CYP27A1, CYP27B1, CYP2A6, CYP2C19, CYP2C8, CYP2C9, CYP2D6, CYP3A4, CYP4F2, CYP51A1, CYSLTR1, DAPK1, DBH, DHH, DHODH, DMPK, DNM1, DNM2, DNM3, DPYD, DRD1, DRD2, DRD3, DRD4, DRD5, DSTYK, DUSP3, DYRK1A, EDNRA, EDNRB, EGFR, ELANE, ELAVL1, ENPEP, ENPP2, EP300, EPAS1, EPHA1, EPHA2, EPHA7, EPHB1, EPHB2, EPHB3, EPHX1, EPHX2, ERAP1, ERBB2, ERBB3, ERBB4, ERN1, ESR1, ESR2, ESRRA, ESRRB, EZH2, F2, F3, FAAH, FABP1, FABP12, FABP2, FABP3, FABP4, FABP5, FABP6, FDFT1, FEN1, FFAR1, FFAR4, FGB, FGF1, FGF2, FGR, FLT3, FNTA, FOLH1, FOS, FRK, FTO, FUCA1, FUT4, FUT7, FYN, G6PD, GABBR1, GABRR1, GBA1, GC, GFER, GFPT1, GGPS1, GHSR, GLB1, GLI1, GLI2, GLI3, GLO1, GNAI1, GNB1, GNG2, GPBAR1, GPR174, GPR183, GPR35, GPR50, GPR84, GPT, GPT2, GRIK1, GRIK2, GRK1, GRK6, GSK3A, GSK3B, GSR, GSTA1, GSTK1, GSTM1, GUSB, HAO1, HCAR2, HCAR3, HDAC1, HDAC10, HDAC11, HDAC2, HDAC3, HDAC4, HDAC5, HDAC6, HDAC7, HDAC8, HDAC9, HIF1A, HIF1AN, HKDC1, HMGCR, HNF4A, HPGDS, HRH3, HSD11B1, HSD11B1L, HSD11B2, HSD17B1, HSP90AA1, HSPA1A, HSPA5, HTR1A, HTR1B, HTR2A, HTR2B, HTR2C, HTR5A, IDE, IGF1R, IHH, IKBKB, IKBKG, IL1B, IL2, IL6, IMPDH1, IMPDH2, INSR, JUN, JUND, KAT2B, KAT5, KCNA1, KCNA10, KCNA2, KCNA3, KCNA5, KCNA6, KCNA7, KCNB1, KCND3, KCNK2, KCNK3, KCNK9, KCNMA1, KCNN1, KCNN4, KDM1A, KDM2B, KDM4A, KDM4B, KDM4C, KDM4D, KDM6B, KDR, KLF5, KLK14, KLK2, KLK5, KMO, KRAS, KYNU, L3MBTL3, LAP3, LCK, LCN2, LCT, LDHA, LDLR, LGALS1, LGALS3, LGALS4, LGALS8, LGALS9, LIG1, LPA, LPAR1, LPAR2, LPAR3, LRP6, LRP8, LSS, LTA4H, LTB4R, MAK, MAOA, MAOB, MAPK10, MAPK11, MAPK14, MAPK8, MAPK9, MAPT, MB, MBNL1, MBNL2, MCL1, MDH1, MDH2, MET, MGLL, MIF, MITF, MLNR, MLYCD, MMP1, MMP10, MMP12, MMP13, MMP15, MMP2, MMP20, MMP26, MMP27, MMP3, MMP9, MPO, MT-ND1, MT-ND2, MT-ND3, MT-ND4, MT-ND4L, MT-ND5, MT-ND6, MTNR1A, MTNR1B, NAAA, NCOR1, NDUFA1, NDUFA10, NDUFA11, NDUFA13, NDUFA3, NDUFA5, NDUFA6, NDUFA7, NDUFA8, NDUFAB1, NDUFAF1, NDUFAF2, NDUFAF3, NDUFAF4, NDUFB10, NDUFB11, NDUFB2, NDUFB3, NDUFB4, NDUFB6, NDUFB7, NDUFB8, NDUFB9, NDUFC2, NDUFS1, NDUFS2, NDUFS3, NDUFS4, NDUFS5, NDUFS6, NDUFS7, NDUFS8, NDUFV1, NDUFV2, NDUFV3, NEK2, NEU3, NFE2L2, NFKB1, NLRP1, NLRP3, NMUR2, NOD1, NOS1, NOS2, NOS3, NOX1, NOX4, NPC1L1, NQO1, NQO2, NR0B1, NR1H2, NR1H3, NR1H4, NR3C1, NR3C2, NR4A1, NR4A2, NSD2, NUAK1, ODC1, OPRD1, OPRK1, OPRM1, OXER1, P2RY14, P4HB, PAM, PAOX, PARP1, PARP10, PARP15, PAX8, PDCD4, PDE10A, PDE1A, PDE1B, PDK3, PDK4, PGA5, PGD, PGF, PGR, PHGDH, PHLPP2, PIK3CA, PIK3CB, PIK3CD, PIK3CG, PIK3R1, PIM1, PIM3, PIN1, PIP5K1C, PKN1, PLA2G10, PLA2G1B, PLA2G2A, PLA2G2D, PLA2G4A, PLA2G4B, PLA2G4C, PLA2G5, PLAUR, PLCG1, PLCG2, PLG, POLA1, POLB, POLI, POLK, POLM, PON1, PPARA, PPARD, PPARG, PPM1A, PRKCA, PRKCB, PRKCD, PRKCE, PRKCG, PRKCH, PRKCQ, PRKDC, PRSS1, PRTN3, PTAFR, PTGER2, PTGER3, PTGER4, PTGFR, PTGIR, PTGS1, PTGS2, PTK2, PTPN1, PTPN13, PTPN2, PTPN6, PTPN7, PTPRC, PTPRD, PTPRF, PTPRS, PYGL, RARA, RARB, RARG, RBBP4, RBBP7, RBP4, RDH8, RELA, RHOA, RIPK1, RNASEH1, RNPEP, RORA, RORC, RPA1, RPS6KA2, RPS6KB2, RXRA, RXRB, RXRG, S1PR1, S1PR2, S1PR3, S1PR5, SELL, SELP, SENP1, SENP2, SENP8, SERPINA6, SHBG, SHH, SI, SIGMAR1, SIRT5, SLC10A1, SLC10A2, SLC12A1, SLC12A2, SLC12A5, SLC15A1, SLC16A1, SLC16A3, SLC16A7, SLC18A3, SLC22A1, SLC22A11, SLC22A3, SLC22A6, SLC25A20, SLC28A3, SLC2A1, SLC37A4, SLC5A1, SLC5A10, SLC5A11, SLC5A2, SLC5A3, SLC5A4, SLC6A14, SLC6A2, SLC6A3, SLC6A4, SLC6A5, SLC7A5, SLC8A1, SLC9A1, SMAD3, SMPD2, SNCA, SOAT2, SPHK1, SPHK2, SPTLC1, SPTLC2, SQLE, SRC, SRD5A1, SRD5A2, SREBF1, SREBF2, ST3GAL1, ST3GAL3, ST6GAL1, STAT1, STAT2, STAT3, STAT4, STS, SUZ12, TACR1, TACR2, TAS1R1, TAS2R31, TAS2R43, TAS2R9, TBXA2R, TBXAS1, TCF4, TDO2, TDP1, TDP2, TERT, THRA, THRB, TLR2, TLR4, TLR9, TNF, TNFRSF1A, TNKS, TNNI3, TNNT2, TOP1, TOP2B, TPMT, TRPM2, TRPV1, TRPV4, TTR, TUBA4A, TUBB3, TYR, UBLCP1, UCHL1, UGCG, UGT2B7, VAV1, VDR, VEGFA, VLDLR, VRK2, XDH, XPO1, YES1
